Paper: PMC12625076
Source: Rummagene, which extracts columns of genes from supplementary tables. Genes are given as human symbols even where the study used another organism, and not in the table's order.

Column: 12967_2025_7280_MOESM1_ESM.pdf-1-LAG3
Genes (10): CD38 MPO B3GAT1 IDO1 CR2 CD163 CD19 PAX5 ICOS CD274

Column: 12967_2025_7280_MOESM3_ESM.xlsx-S3C-Unnamed_1
Genes (10): PAX5 CR2 CD44 CD163 CD274 IDO1 CD14 ICOS B3GAT1 HLA-A

Column: 12967_2025_7280_MOESM5_ESM.xlsx-S5B-Unnamed_1; 12967_2025_7280_MOESM5_ESM.xlsx-S5D-Unnamed_1; 12967_2025_7280_MOESM5_ESM.xlsx-S5E-Unnamed_1; 12967_2025_7280_MOESM5_ESM.xlsx-S5F-Unnamed_1
Genes (13): HLA-A CD274 CD163 CR2 CD4 SMN1 PECAM1 CD19 CD44 PAX5 ICOS CD34 CD14
